Paper: PMC9928188
Source: Rummagene, which extracts columns of genes from supplementary tables. Genes are given as human symbols even where the study used another organism, and not in the table's order.

Column: v1.xml-Table_2-Associated_Gene
Genes (7): NEUROD1, HOXB4, TBX2, HNRNPUL2, MEIS2, PEBP1, ICAM1
